Source: Rummagene, which extracts columns of genes from supplementary tables. Genes are given as human symbols even where the study used another organism, and not in the table's order.

Genes (6): ACTN4, CNTN1, CTNNA1, GAP43, PFN1, PPP2R1A
Column: marinedrugs-11-01763.nxml--Entry_name
Caption: 1; and (ii) Characterization of changes occurring in the lipid raft proteome in general (**Table 2**)  Changes in lipid rafts associated cytoskeleton-regulating proteins after okadaic acid exposurePPP2R1AGAP43CNTN1ACTN4PFN1CTNNA1

Genes (13): ARHGEF7, CFL1, CNOT12, MAP1B, MAPT, MARCKSL1, MAST4, PFDN4, PLEC, SPTAN1, SPTBN1, STMN1, TLN2
Column: marinedrugs-11-01763.pdf-0-Unnamed_2

Paper: PMC3721204
